Source: Rummagene, which extracts columns of genes from supplementary tables. Genes are given as human symbols even where the study used another organism, and not in the table's order.

Genes (96): EIF4G2, EIF4A1, PSMA3, PSMB7, PSMB4, CCNB2, YWHAB, HSP90AA1, MAP3K8, ATP5F1B, REL, GSPT1, DLL1, UBQLN1, PSME3, NFKB2, POLR2A, ETF1, CCNB1, RNF2, IKBKB, PFDN5, SFN, ACTR5, AP3S1, PCGF1, CCND1, PSMA5, PSMB2, GSPT2, POLR2B, ATP5PB, POLR2J, ELOC, GNA11, YWHAG, AP1M1, NOTCH2, CUL1, PSMA6, CCNA2, AP1S1, POLR2H, ACTR8, ARPC5, ATP5PD, CDC37, CDC27, SPTLC1, POLR2C, CDC23, PSMA4, CDK1, ACTL6A, ATP5PF, SPTLC2, CHUK, AP1B1, UBQLN2, YWHAH, CDC16, PSMB1, PSMA2, ATP5F1A, DLL3, CUL3, AP1G1, IKBKE, PSMA7, POLR2L, CDK2, RING1, AP3B1, NFKBIA, EIF4G1, SKP2, HSP90AB1, GTF2A2, AP1G2, UBE3A, PSMB3, GTF2A1, TBP, ACTN1, ATP5F1C, YWHAE, PSME1, SPTLC3, PSMA1, NFKB1, ACTR2, RELB, ARPC1B, AP3D1, CAPZB, CUL2
Column: pcbi.1004256.s025.xlsx-super-dynamic-Unnamed_14
Caption: domain, and the interacting domains are analyzed for compatibility (AND) or mutual exclusiveness (XOR) (**S4 Table**)  Structural analysis of CORUM complexes using the SAPIN framework.(XLSX)  Click here for additional data file

Genes (89): CCNB2, NFKB2, CCNA2, PSMA3, POLR2H, UBQLN2, CDC27, PSMB1, SPTLC3, PSME1, CDC16, PFDN4, PSMA5, EIF4G2, CHUK, NFKB1, SPTLC2, HSP90AA1, AP3D1, PCGF1, POLR2B, PSMA2, PSMB2, ACTR2, YWHAH, YWHAE, ATP5PD, AP3S1, GNB1, POLR2J, AP1S1, PSME3, AP1G2, IKBKB, MAP3K8, UBE3A, AP3B1, ARPC5, CUL1, PSMB3, NOTCH2, PSMA7, CUL5, SKP2, YWHAB, SFN, PSMB7, CCND1, ARPC1B, YWHAG, PSMA1, ETF1, ATP5F1C, ATP5F1B, EIF4A1, ATP5PF, AP1G1, ATP5PB, PSMA4, POLR2A, POLR2E, ACTR5, PXN, NFKBIA, PSMA6, SPTLC1, HSP90AB1, RELB, CUL2, PFDN6, CCNB1, POLR2C, CAPZA2, ACTL6A, ACTR8, CDK1, REL, GSPT1, AP1B1, POLR2K, RING1, PSMB4, TBP, GTF2A2, ARPC3, DLL1, PFDN1, ARPC2, ATP5F1A
Column: pcbi.1004256.s025.xlsx-super-dynamic-Unnamed_15

Genes (94): GNB2, HSP90AA1, SPTLC3, PSMA4, PFDN1, EIF4G2, AP1B1, ATP5F1A, POLR2H, REL, ATP5PB, ATP5PF, GTF2A2, SFN, POLR2A, CUL1, UBE3A, NFKB1, SPTLC1, AP3D1, CUL3, PSMB7, POLR2C, POLR2J, RELB, CCND1, POLR2L, SPTLC2, ETF1, ARPC1B, CDK2, DLL3, CDC23, AP1G1, PCGF1, ARPC5, ATP5F1C, PTK2, PSMB2, POLR2K, PSMA1, PSMA7, NFKBIA, ACTR8, YWHAH, NOTCH2, ACTL6A, YWHAB, ATP5PD, PSMB3, CAPZA1, PSMA2, POLR2B, ATP5F1B, PFDN2, RNF2, ATP5F1E, ARPC3, PSMA6, GSPT2, PSMB4, PFDN4, NFKB2, SKP2, PSMB1, ACTR2, ACTR5, AP1G2, GTF2A1, CDC37, ARPC2, CCNB1, PSMA5, AP1S1, CCNB2, AP1M1, AP3B1, ASB7, CCNA2, YWHAG, CDK1, CDC16, MAP3K8, EIF4G1, PSME3, UBQLN1, IKBKE, AP3S1, PSME1, CHUK, YWHAE, ASB6, CUL2, PSMA3
Column: pcbi.1004256.s025.xlsx-super-dynamic-Unnamed_16

Genes (225): JUP, CPSF6, EXOSC7, ARPC2, ATP5PD, GNA11, SMARCD1, GNAQ, VAMP8, PFDN5, CCNB2, NFKB2, POLE, AP1S3, IKBKB, BMP2, SFPQ, MAP3K14, AP1S2, CDK4, GRB2, GSPT2, VAMP1, VAMP3, GNB1, UBE3A, PPP1CA, POLA1, ARPC1B, HNRNPH1, ACTN1, SNRPF, CDC27, VAV1, PSMB1, RELB, GTF2A1, H2AX, AP3D1, EIF4G2, NUCLEOLIN, PPP1CC, SFN, CHUK, MAP2K2, YWHAG, RFC2, H2BC14, AP1G2, CHMP1B, GSPT1, DLL1, POLR2L, CDK6, POLR2C, GNB4, MYO1E, SNAP25, SEC13, CASK, PARD3, AP1B1, UBQLN2, CPSF7, BMPR1A, ACTB, CUL2, BMI1, RELA, GNB3, UBQLN1, AP3B1, RAF1, ATP5IF1, SMARCD2, PSMB7, NFKBIB, SKP2, ATP5F1C, VTI1B, CCNF, H2BC26, AP3S1, CCNB1, PLCG2, RNF2, ELOC, PTBP1, LSM10, MAGOH, AP1M1, PSMA4, PPP1CB, AP1G1, FUS, RAD51C, CAPZB, CDK5, KAT6B, POLA2, PSMA1, STX3, TAF12, RING1, LYN, HSP90AB1, PSMB4, ASF1B, SPTLC1, PSMA3, GTF2A2, KAT6A, CDK2, APBA1, PSMB3, STX6, ACTL6A, BMP4, CDKN1A, ACTR8, ASF1A, PCNA, RAD51B, YWHAE, YWHAH, CCND1, SNRPE, CTNNB1, YWHAB, CHMP1A, RFC4, LSM6, EXOSC8, CCND3, PSME3, ATP5PB, CDC16, ATP5F1A, JADE2, CDC37, CHMP4C, PSMA7, PSMA6, FYN, ARPC5, NUP98, PSMA5, TBP, HIRA, PIK3R1, DDB1, POLR2B, MYH9, TBK1, EZH2, MAP3K8, PCGF1, CDH1, SMARCD3, POLD3, AP1S1, POLD2, SPTLC3, ACTR3, PSME1, VAMP4, PLCG1, NFKB1, NUP85, DLL3, EIF4G1, XRCC3, RASA1, NUP37, PSMB2, AP1M2, VTI1A, SNAP23, ACTR2, DLG1, LSM5, ETF1, VAMP7, LSM1, NOTCH2, MAP2K1, RFC3, STX4, REL, POLD1, POLE2, PTK2, ACTL6B, NFKBIE, PSMA2, ARPC3, EXOSC4, RFC5, PARD6A, IKBKE, LSM4, H2BC3, EIF4A1, CDK1, ATP5F1B, POLR2H, SPTAN1, AP3M2, PARD6G, LSM2, POLR2A, POLR2J, CDC23, SPTLC2, CUL3, GNB2, NFKBIA, STX1A, CCNA2, CHMP5, ACTR5, ATP5PF, SNRPD1, CUL1, HSP90AA1
Column: pcbi.1004256.s025.xlsx-dynamic-HubUniProt

Genes (199): ARPC5, ASB1, AP1M2, FYN, RING1, AP1B1, ACTR5, CUL2, ETF1, PIK3R1, CCNB1, APBA1, BMPR1A, RELB, PCGF1, LSM6, DLL1, ACTL6B, LSM2, NFKBIB, YWHAG, CDK6, IKBKB, VAV1, SKP2, ASF1B, ASF1A, EIF4A1, EXOSC4, CDH1, CCNA2, NUP107, EIF4G2, CDK1, AP1S2, AP1G1, PFDN4, CDC27, CUL4B, SNRPD1, EED, CDK2, SMARCD3, PARD3, VAMP7, GTF2A2, MAP3K14, SMARCD1, PSMA1, MYH9, CCND1, ATP5F1A, CCND3, PFDN1, H2BC3, REL, GNAQ, AP1S3, POLE, GNB2, POLR2J, AP3M2, POLA2, CUL5, PSMB2, TBP, AP3B1, PSMB7, CASK, HSP90AA1, BMP2, PSMB1, ACTR3, CAPZA2, VAMP8, LYN, GNB1, PSME3, PSMA4, CHMP1B, TAF4, SNAP23, CCNB2, RAD51C, NFKBIE, PTBP1, SNAP25, CHMP1A, PSMA7, SPTLC3, HIRA, PSMA6, YWHAB, ATP5PB, NOTCH2, SNRPF, ARPC2, RNF2, CDKN1A, CASC3, H2AX, VTI1A, YWHAH, SFN, ATP5PF, POLR2A, ACTN1, PLCG2, EXOSC7, PXN, RFC5, LSM4, ATP5F1B, GNB3, UBE3A, NFKB2, POLR2B, LSM5, ARPC1B, POLR2C, VAMP4, STX6, PARD6G, CHMP4C, RFC4, PPP1CC, POLR2H, NUCLEOLIN, ATP5F1C, PFDN6, HNRNPH1, LSM1, CCNE1, POLE2, UBQLN2, CPSF6, PSME1, FKBP5, ARPC3, PPP1CA, AP3D1, PLCG1, JADE2, SFPQ, GNA11, SPTLC1, ACTR8, RAF1, PSMB4, POLA1, POLR2E, NFKBIA, KAT6B, VTI1B, MAP2K2, CHMP5, CHUK, SMARCD2, ACTB, ATP5IF1, PSMB3, SPTLC2, GSPT1, NFKB1, AP1G2, STX4, CDK5, VAMP3, PSMA5, MAP3K8, ATP5PD, H2BC26, CDC16, SNRPE, RAD51B, JUP, POLR2K, CUL1, ACTL6A, AP3S1, AP1M1, YWHAE, CDK4, RFC2, STX1A, RFC3, AP1S1, HSP90AB1, SEC13, RELA, POLD2, PSMA2, VAMP1, MYO1E, PSMA3, BMI1, PCNA, ACTR2, NUP98
Column: pcbi.1004256.s025.xlsx-dynamic-Int1UniProt

Genes (204): JUP, BMI1, ATP5F1B, HSP90AA1, NUP85, PTBP1, ACTR2, ARPC2, LSM5, HNRNPH1, STX4, H2BC3, CUL5, ATP5F1C, PPP1CA, BMP4, CDC23, YWHAH, PSMB1, ASF1B, CCNA2, RBM8A, YWHAG, EIF4G2, CHMP4C, ACTR8, ETF1, NOTCH2, EIF4G1, TAF4B, CDC37, POLD2, ATP5PF, POLR2B, H2AX, ACTR5, REL, STX1A, PSMB3, GRB2, PSMB7, ARPC5, DLG1, AP1S1, DDB2, POLR2H, SFPQ, AP1G2, AP3B1, PSMA1, CCNF, GNB4, RING1, LSM4, LSM1, MYH9, H2BC14, TBK1, PSME3, PFDN1, XRCC3, VAMP4, MAP2K2, LSM2, PSMA2, GNB2, PCGF1, CDKN1A, VAMP8, PSMA4, ACTB, CUL1, POLR2L, VAMP3, SMARCD1, AP1S2, CDK6, RELB, POLE, SPTLC3, YWHAE, ARPC3, BMPR1A, ASF1A, CDK1, PSMA6, POLR2A, LSM6, AP1S3, AP3D1, CPSF7, AP1M2, DLL3, ATP5F1A, RFC5, POLA2, PSMB2, STX6, SPTLC1, PARD6G, CCNB1, PSMA5, SNRPF, CHMP1A, SPTLC2, CUL2, ATP5F1E, AP1G1, NFKBIB, CHUK, ASB6, SKP2, POLR2K, GNAQ, MAP3K8, POLD3, JADE2, PTK2, PFDN4, ATP5PB, CPSF6, VTI1B, CDK2, ASB7, GTF2A2, IKBKE, UBE3A, CHMP5, CDC16, NFKBIA, PSMA7, PFDN2, TLN1, SNAP23, RELA, PSMB4, AP3S1, SNRPD1, SMARCD3, NUP37, POLE2, ACTL6A, HIRA, UBQLN1, AP1M1, VAMP1, POLD1, RNF2, NFKB2, RAD51B, GNB1, CAPZA1, PLCG1, LYN, YWHAB, SMARCD2, NFKBIE, PSME1, STX3, RASA1, EXOSC4, POLR2C, LSM10, FUS, PPP1CB, GTF2A1, RBBP7, GNA11, KAT6A, MAP2K1, PARD6A, ATP5IF1, RFC2, AP1B1, SFN, ATP5PD, NUP107, EXOSC8, CTNNB1, POLR2J, CHMP1B, CUL3, AP3M2, VTI1A, RFC4, H2BC26, CKS1B, CDK4, CCNB2, ARPC1B, MAP3K14, CCND3, SPTAN1, APBA1, PIK3R1, GSPT2, CDK5, RFC3, ACTR3, CCND1, PLCG2, NFKB1, PSMA3, VAMP7
Column: pcbi.1004256.s025.xlsx-dynamic-Int2UniProt

Genes (2215): STAT3, NONO, USP1, SGCE, GTF3C5, MXI1, PARD3, ING3, TRAF3, RCOR1, IKZF4, DDX41, BAG5, INTS6, VAV1, MTOR, TRIM33, NOTCH1, SELENOS, UBA2, ELOB, PPP2CA, LAMC1, SRRM1, EMILIN1, MYC, MED1, COIL, COPS5, EIF3E, STAM2, EXOSC9, MS4A1, CBX4, BRCA2, TRIP4, BTRC, SNRNP200, CBX2, TSEN54, TRRAP, SEMA6D, SND1, LMO2, POLA2, RAD51C, PDRG1, ESPL1, MRPL16, MND1, XRCC2, INO80C, FANCG, SKIC8, RREB1, PSMG3, INO80E, HNRNPM, PSMA1, PDE4D, MRPS5, SMURF2, TGFBI, ARMC8, TLE3, CHMP1A, NOTCH2, ACTN1, IKBKG, RPS24, TRIM25, MLST8, DAXX, SMAD9, TINF2, KAT6A, VEGFD, CD47, CRB1, NDUFAF1, ZMAT5, PINK1, RMND5A, EXOSC5, MRPL55, ATXN7, MRPL36, AIMP2, EPN1, ORC6, NUDT21, AP4E1, PTPRB, ZFP91, BUD13, RNF2, EPHA2, PSMC3IP, GSK3B, HPS3, RAPGEF1, ARHGAP17, GTF2E2, PDCD7, POLR2G, CWC22, PLXND1, SNRPC, PSMD14, SNRNP40, RABEP1, POLR2I, DGCR8, PRMT1, RBL2, GTF2H5, ING4, PRP4K, INTS12, RIGI, MRPS22, PSME2, TSHZ3, GNB1, MKLN1, SNAPC1, SMAD3, UBE3A, RPP21, SNRPE, CHTF8, RSL24D1, RPL36A, SHC1, PLXNA3, MRPL47, GJB3, LACTB, TAMALIN, HNRNPR, RNF7, PATJ, CFL1, GNPAT, LUC7L3, SMAD7, LAMA4, MED25, MED7, RPS3, FKBPL, WIPF1, SF3B2, SF3A2, SRC, STX2, SIAH1, ERCC3, PARN, THRA, KLRK1, TARDBP, EIF4G1, RAD51, U2AF1, SYF2, BIRC5, COPS6, MRPL13, PRKACG, COG7, GTF3C2, GEMIN4, GUCY1B1, ACIN1, AMOT, API5, ELK1, NDUFA9, MRPS35, SSB, RPL23, DLL4, STX3, GP1BA, STX7, SSRP1, FANCE, EXOSC6, SVIP, CCNE1, MMP9, MRPL27, ACTN4, TOMM40, INTS1, BLM, KARS1, CSTF2, WDR48, HESX1, GRB2, GATAD2B, SNAP23, GADD45A, G3BP1, VPS11, TAF15, FBXW7, AP1G1, ARHGEF6, VTI1B, PARD6G, POT1, ADAM12, MRPL10, EEF1A1, TRAP1, CENPC, FBXO31, FADD, PAXBP1, WTAP, CCN1, ASCC2, MAP2K5, RPS27A, MRPS18C, POLR1A, NXF1, HDAC1, AURKA, HMGB2, NCKAP1, PCNA, GPS1, RPL15, CCND2, VANGL2, H2BC3, RPSA, GINS1, MRPL40, PHAX, DHX9, ARID1B, TOP1, ITGA11, CD8A, MAP3K5, SNRNP27, LIN54, IARS1, PPIL1, U2AF2, LAMB2, RNF40, CBX5, CHEK2, E2F5, KAT5, RPL10, DHX16, IKBKE, MRPS17, ASB2, RPS23, AKAP5, MED6, NOP56, PMS2, ITGA2, LYAR, RAN, BUB1B, FANCD2, NKX3-1, PROSER1, SNX4, MRPS11, DCP2, LIN7A, MRPL38, SLC7A8, CRADD, AIFM1, NCAPH2, EIF3L, RPL37, LEPR, EIF6, A2M, CDKN1A, TOR1A, USP9X, ATP5PD, LENG8, RPS12, CDCA8, CASP2, NUMA1, BZW1, RBM25, GATAD2A, HIRA, TNKS2, PCGF6, EXOSC8, PRKACB, GSPT2, PLCB3, BPTF, CPSF2, ADAM9, ARPC2, ATP5MG, SRXN1, TOR1B, COPS4, RPL7A, HIPK2, YWHAB, TCF4, STX4, SNRPB2, SERPIND1, SPTLC1, RPL10A, KLF10, MRPS28, TBKBP1, UPF1, MED21, RPL27A, GLMN, DNTTIP2, HDAC2, BCL2, TGM2, PIGS, VPS29, RPL34, ARNT, HDLBP, BDP1, RXRB, DDX5, PSMB5, INTS9, HSF2, COP1, CNN3, MCRS1, AP1G2, MAML1, FBL, NELFB, PSMB3, RBBP8, FRG1, ITGA4, AP1S1, MT-ATP6, CHERP, KTN1, TRIM23, PML, RPS8, PSMA7, SF3B3, RFC5, BRPF3, CAV3, TEX10, FCER2, RINT1, DHX38, LCP2, UBQLN2, SYMPK, TDP1, MDM2, SNRPF, NUP37, SUDS3, TUBGCP3, EEA1, NUP98, PSMC2, HNRNPU, TAF5, POLR2B, TAB2, NELFA, KAT2B, RPS17, JADE2, EIF3D, POLR2D, GEMIN8, PRNP, DHX8, AMOTL2, VPS16, H4C15, KMT2B, CTBP1, MT-ND3, ITGA5, TOPBP1, TADA1, SET, KDM6A, NUCLEOLIN, PSMC5, PSMG1, EIF3H, MRPL37, SKI, LSM6, MRPL22, SFI1, ILF2, TP53, IGF2BP3, POLR2H, FBXW8, CENPU, ERG, RCOR3, AMFR, FOXO1, PPP6R3, EHMT2, CSTF3, CKB, ITGB4, MT-CO2, PDIA3, HPS5, PEX6, EFNB1, PPP2R2A, INTS4, TLE6, BIRC2, CCNT2, CDC20, PRPF3, MLLT1, SH3GL3, TFDP1, VIRMA, TACC3, CDC7, RFC1, COPB2, EIF3K, TXLNA, COBLL1, CECR2, MBD1, TIMM23, RB1, AP4B1, CRK, OS9, BCL3, LMO4, ILK, ANAPC2, POLR1B, MATR3, PAPOLA, SNX6, ERCC1, DPM1, SNAPC2, ST13, INPP5K, ATRX, SRF, ARPC5, SNCA, RNPC3, STAT2, UFD1, PTCD3, TUBA4A, ITGB1, GPS2, EZR, MAP3K3, SF3B6, CHRDL2, RPS5, EIF3G, MED4, TIMM50, RPLP0, HDGF, PSMD12, ACTB, JUND, PPP4R2, HNRNPA3, DLL3, ZMYM2, HSPA4, MRGBP, TGFB3, ADRB2, PRIM1, DROSHA, DYSF, SAE1, ACD, ITCH, EZH1, BRCC3, TUBG2, TSC2, CENPH, RPS28, PXN, PARD6A, FUS, CPSF6, BCAR1, THOC1, CAPZA2, RALY, COPS2, MRPL34, TUBB, SAP30, DTNBP1, FANCA, NUF2, VEGFC, RPP38, HNRNPA1, TERF1, SETD1A, ANKRD11, STX12, MRPL46, ATP5F1D, PSMC3, IMP3, ITGB8, MCM8, PLRG1, L3MBTL2, GTF3A, HSP90AA1, RPS9, PRKACA, NUP160, REST, MRPL4, SCYL2, MRPL15, MAP3K7, ARHGAP10, CORO2A, ARRB2, VPS25, WEE1, MLH1, POLR2C, MED22, KPNA2, PIK3C2B, MCL1, MED15, INO80, MRPS26, HMG20A, SOS1, PARD6B, AP2A2, SNX1, EED, DPY30, ARID1A, RPL5, MACROH2A2, MYCBP, PSMD8, CS, PSMD4, PALS1, PIK3C3, TAF5L, BLNK, UBQLN1, PSMA6, KMT2D, NDC80, TAF1B, CEBPE, MSX1, EPAS1, TAF1C, DDX1, PFDN2, POLA1, CIRBP, SUCLG2, RAD52, AP2A1, MGA, RAD17, CLDN1, CHUK, POLE4, RO60, CAV1, XRN2, MED8, SRSF4, TRA2B, LEO1, SNRPA, HPS4, SEMA3A, TCL1A, ING1, PHC1, GEMIN5, SRSF11, TAF4B, PPARGC1A, KIN, MED30, PCGF1, PTK2, LIFR, HSF1, EPC1, DOCK1, OPA1, USP2, ANAPC5, SNX2, ZNF516, GUCY1A1, CTDP1, STX1A, DDX46, BMP2, ASB6, INTS3, BRD4, SKIC2, SMAD4, TAF6, NCBP2, PDCD4, MT-ND1, PSMD6, YWHAQ, ELP3, GTF3C3, PSMD3, TAF9B, CASP10, HNRNPC, MRPL24, CDS1, TNKS, HDAC3, FOSB, IKBKB, COL6A3, CHD8, SUPT7L, C1QBP, CDC16, NEDD8, NDUFB6, HNRNPA2B1, PDCD2, MAP2K2, ULBP1, CASK, VBP1, RPS6, HDAC4, CWC27, CTNNAL1, CHRAC1, PSMG2, RFC3, TOE1, FKBP8, BRMS1L, PARVB, CD151, SERTAD1, CDKN1B, SUMO1, MRPS34, LMNB1, SUPT5H, CHAF1B, RPL6, GPATCH1, CITED4, NCBP1, GTF2H1, RPL28, RARA, PYM1, JAK1, NEU1, LIG1, DHX15, COG3, GNA12, CPSF7, IPO4, NECAB3, GTF2A2, HDAC5, PLCB1, SNRPB, RBBP5, PFDN5, HSPA1A, POLE2, MED24, RNPS1, FKBP5, MRPL43, VDR, CD81, HIF1A, LCOR, SKIC3, CNTF, RNF20, ESR1, BAZ1B, SMG1, GCN1, NASP, SMARCA2, CITED1, CDC40, PAXIP1, PNKP, STT3A, RPAP1, DHX35, RPS4Y1, MYO1E, ASF1B, HAT1, WASF2, ERBB2, RPL41, VTN, SIN3B, RPL4, CBX3, EIF3B, MRPL17, YBX1, INO80D, XIAP, PSMC1, CCND3, FLOT2, BRIX1, PPM1D, FBXW2, RPS15, EP300, P2RY2, OGT, RBMX, MSH2, EIF3A, MCM2, BRPF1, ACAD8, MRPL33, CCAR1, DDB2, RBM17, YES1, SLC7A5, BRF1, TCF3, MRPS23, VPS35, LIN7C, GCA, RAB11A, TOP3A, PPP6C, LAMTOR3, KIF23, MYL6, THRB, TJP1, CHMP2A, THOC5, MRPL3, CUL5, PEX1, PPIL2, STAT6, BUB3, NHERF1, PSMB2, U2SURP, POP7, MTA2, GEMIN6, EPS15, RAD21, MYBL2, CENPL, AP1S2, ZFYVE9, STK39, GLB1, BAK1, EIF3J, PEX26, HDAC7, AKT2, PTBP1, POLD3, TBL1Y, PRKAR2A, PAX9, BCL10, PTTG1, TRAF2, ANXA6, BRMS1, POLR1G, DARS1, TCERG1, RPS19, TBL1XR1, VAMP1, NCAPG, SNF8, CHMP1B, DPM2, RHOT2, FHL2, COMMD1, RPP40, ITGA3, ATP5ME, SIKE1, TLN1, SPTLC2, CALR, SPOP, SPP1, ZC3H13, CCND1, SH3KBP1, PLXNA4, TAB3, LSM2, KSR1, TARBP2, IFI35, ACTL6B, CPSF4, WDR5, THOC3, TAF9, RPLP2, SUCLG1, SLC3A2, PSMD7, PRKCA, SF3A3, AEBP2, VAMP3, PSMA4, APBA1, CCNF, GRIP1, NCOA3, EXOSC1, RBM22, SLC25A5, STK38, DDOST, ZBTB33, GNA11, PRPF31, INCENP, E2F6, PDXK, GSN, LSM1, ITPR1, MRPS7, CREB1, TAF1, NDUFA1, SF1, ACTG2, MT-ATP8, EHMT1, ITGA6, TAB1, FIS1, APH1A, DAP3, SMARCD1, CDK7, RPL14, EXOSC4, EIF4A1, LGALS1, YWHAG, CDKN2A, CDT1, LIN37, CHMP6, RSL1D1, MRPL35, DDX3X, EIF2S1, PLCG2, SNU13, NFKBIE, ATR, SLU7, UBE2E1, LDB1, ASB12, MED31, MRPL42, KHDRBS1, HDAC6, MRPL21, CTNNB1, MSL2, ACTL6A, THOC2, SP1, POLD2, S1PR1, SUPT6H, GTF2E1, TRIR, LRP1, PDCL, SOX2, COPS7A, RPL30, SNRNP70, POLH, ITGAV, P4HA1, LSM7, CCNT1, SMC3, AP1S3, CDH5, DDX42, KIF4A, RUVBL1, THOC6, HNRNPH1, ATP5F1E, RAF1, MRPL14, EIF3C, ITGA9, CUL1, COPS8, DNMT3B, NFYC, CLPP, RPS16, DHX30, XRCC5, MBD3, APPL1, CYFIP1, MED29, PPIL3, ITPR3, RPL13, TIMM44, POLD4, FNTA, ANAPC10, RPN1, ZNF217, MALT1, GRIN2A, SUPT3H, PIGA, VPS36, PSMB4, BCOR, RUVBL2, CNKSR1, RPL11, CAPZA1, VPS72, PAX6, APP, THOC7, SRPK1, MCM6, MAEA, CENPI, YEATS4, NCSTN, PRKAR2B, LINGO1, SMC1A, CAP1, EIF3M, PIK3C2A, RAD51D, CFTR, GTF3C1, PLAUR, RANBP1, DPM3, PELP1, PPP1CC, KEAP1, HUWE1, PEDS1-UBE2V1, MRPS30, SART1, RAB9A, PAF1, CKS1B, SRSF3, DYNC1H1, TAF12, SCAMP1, FHL3, NFKBIB, DIXDC1, RXRA, NEIL2, CHMP4C, PIK3R4, KCNMA1, TBL3, ITGB3BP, SMAD2, GTF2B, ACTR5, BLOC1S6, MRPL18, APBB1, CUL4A, NCOA1, PSMG4, RTN4R, STAG2, GNL3, SRRM2, H3-3A, ITGB6, POLR1D, TAF10, EMD, CUL2, MNAT1, EXOSC2, BRD1, DAD1, RAD1, MSH3, CBFB, AR, NCOR2, EGFR, RPS21, MRPL50, TBP, SRSF5, CDC5L, MED12, CRMP1, PSMA3, ASAP1, DDX20, EGLN3, MDC1, ACTR2, ZNHIT1, NRP1, EBNA1BP2, MMP14, ZW10, SNRPN, CHMP2B, PSMD5, AZI2, CCNA2, CREBBP, VAMP7, CHD3, AP3B1, CDK19, FXR1, RPS20, FURIN, TSC1, CTNNA1, CCDC85B, ARPC1B, MICAL1, PLXNA1, DDB1, PPP2CB, RPL18A, BRD8, FANCC, RPP25, LRPPRC, MED11, MRPL2, CTNNBL1, RAC1, FHL1, YY1, FANCF, INTS11, PIDD1, E2F4, ITGB3, FOS, TSEN15, MRPS14, ALYREF, RPS18, TXNL4A, PPME1, DPF2, PSMD2, PCF11, NMI, SPAG9, GTF2H3, ABL1, ANAPC7, ADAM8, GNB2, PHF5A, HSPA5, EIF3F, UBE2V2, BMI1, KPNA3, CRY2, RPS13, TOMM20, IGF2R, GPSM2, NRP2, DERL2, RALBP1, ERH, UBE2L3, TFRC, MRPL52, STUB1, STX11, FBXL3, NKX3-2, SMARCC1, RPS7, PPP1R13B, COG8, MED13, HSPA8, MSL3, IFNB1, SMARCE1, SRSF1, FEN1, LGALS3, CYTH3, SRSF2, EIF4A3, URI1, KDM1A, PRKDC, HRAS, H3C14, NFKB1, SPI1, MED17, UPF3B, TAF13, PPP4C, CTBP2, MRPL39, PIGQ, KCNQ1, CDC27, SYK, LAT, H1-10, DDX17, NFKB2, BLOC1S2, LAS1L, MCC, MOV10, VHL, KIF11, POLR2F, JADE3, LEMD3, PFN1, LMO7, MMP2, RBM28, ISY1, TFAP2A, RPS25, GMNN, JAM2, XRCC4, MRPL44, RPS29, NAPB, SF3B5, ERAP2, CDYL, TIAM1, BRCA1, KAT6B, SEPTIN8, PLPP3, SEPTIN11, XRCC1, BCL2L1, TRIM28, POU5F1, LAMA3, AURKB, MRPL54, CHMP4B, CDK12, MRPL11, CLP1, MRPL23, IRS1, WDR11, PIGT, LIN9, ATM, HPS1, NHLH2, TSEN34, CHD4, ESS2, MFAP1, WBP11, KGD4, AXIN1, KDR, CWC15, NUP93, CD53, RPA1, XPO5, RPL39, AP1B1, GEMIN7, PSME1, SNAPC3, HIP1R, DMAP1, SF3B1, ELP2, BARD1, MRPL20, ENTPD1, PMS1, SAP130, EAF2, SEMA4A, CHMP5, PPP1R12A, XAB2, INO80B, TLE2, GNB4, SRSF6, RPL35A, PLPPR3, ORC1, EVI5, PPIH, MSH6, FYN, RASAL2, CDK9, YWHAE, BLOC1S3, KAT8, MRPL1, GADD45B, RING1, MYH9, LAMA5, DDX6, CPLX2, COPS3, ARID2, FARP2, TNC, PTPN2, MRPL41, POLD1, TAF1A, PARK7, NCOA2, GABPB2, MAP3K11, NOS1, ZNF350, MTIF2, PI4KA, TIMM9, MAP2K4, NCAPD2, TRIM27, SNRNP25, GINS4, TRAF7, HNRNPL, SMARCA1, MPRIP, DNTT, PCSK4, E2F1, MRPL28, CSTF1, FOXO4, SNW1, AP4S1, ETS1, HNRNPDL, MRPS31, MRPS16, IMP4, SPEN, CDK8, CENPT, VPS28, BRK1, FYB1, MED14, MPHOSPH8, WDR83, APOE, ASF1A, LUC7L2, RARS1, PLD1, MAP3K14, PHF21A, ATP5IF1, BANF1, RACGAP1, RBM8A, PPP6R2, ITGA10, MRPS9, ACTA2, AHNAK, MED19, SNAPC4, TGFB1, STON2, TADA3, EFTUD2, VEGFA, EGLN1, BCL6, MAGOH, DET1, PRUNE1, CENPN, TSG101, NDUFA6, PAGR1, RPL35, SYVN1, H2BC14, ERCC4, GP1BB, KANSL1, ARHGEF25, MAP3K4, NELFE, PABPC1, VAMP2, RPL13A, KIF5B, BLOC1S5, RAB11FIP1, LAMTOR2, CCNB1, HTRA2, ZRSR2, NOLC1, PRKCI, SEL1L, SNAP29, KAT7, SMARCA4, MRPL19, ZNF207, AP3S2, TUBA1C, CDC6, POLR2E, CD19, EIF4E, ARPC4, IL6ST, BACH1, MRPS27, SUZ12, GSPT1, BEX2, MSH5, GTF2A1, ERCC2, TOP2A, RBL1, MACROH2A1, BACC1, CASP9, TNFRSF1A, CSNK2A2, MRPL49, RSF1, INTS2, PIK3CA, BAZ2A, HCFC1, RPL36, SKP2, TRPC1, MRPL48, ITGB2, TNIP1, MXD1, CCN2, LIG4, ATP5MF, COG1, DNAJC14, CDH1, PRKN, TIMM17B, RPS27, HMGB1, TBL1X, PKD1, MARK2, FANCL, ACTG1, NR3C2, ERAP1, BAZ1A, MRPS21, NAA15, SMU1, MED20, NFYA, RBPJ, COL1A1, DEK, MRPS18A, UBAC1, RHOA, GLG1, RANBP9, GTF2I, H1-1, SNAPIN, RPL19, SMNDC1, LIF, TAF2, NUP85, MAPK1, SMARCC2, MSH4, GNAI1, ORC4, COG4, SENP3, FOXG1, SCYL1, CHAF1A, VAMP4, MAPK10, CUL7, SCAMP2, NFATC2, TRADD, SF3A1, CAMLG, MPDZ, CAPZB, PIAS3, DERL1, LIN52, MRPS10, FGFR2, CITED2, PHC3, PSMD11, SHCBP1, DNAJC8, DIS3, RYBP, ATP5PO, ADGRG1, PLXNA2, SNRNP48, MYL12A, CPSF3, INSR, RPL27, CFAP20, HUS1, SRCAP, GINS3, IK, BABAM2, SNRPD3, NUP43, SKIL, PBRM1, CSNK2B, DDX39A, ATF7IP2, SPTLC3, RABEP2, MT-ND2, MORF4L1, GADD45G, SAP18, TIMM10, LIG3, ELP4, UBE2N, TWSG1, TBPL1, STX6, RPS15A, EXO1, XPA, TERF2IP, DLG1, SCAF8, AP3M1, PRKCZ, TRAK1, STAG1, PDCD6, RAB5A, VDAC1, ADAM15, ADAR, CDK4, AHR, CTNND2, EZH2, PTGES3, POU2F1, RAD51B, SPC24, PRKRIP1, ANAPC4, WNK1, GIT1, RIN1, MEMO1, FN1, PPWD1, IRF3, STAP1, BUD31, MRPS18B, ELP1, APH1B, CTCF, VCL, WAS, EEF1E1, SETD1B, UBE2D3, PIGK, PPM1G, GJB6, MAX, MRPS6, RPL37A, NR3C1, PAWR, PCLAF, TBK1, ZNF281, CDK2, SAP25, RPS3A, NHEJ1, TADA2A, SKP1, RPL12, MED16, RPP14, MPP3, H1-3, TAF7, KMT2C, AKT1, MGAM, POU2AF1, XRCC3, PSME3, SYNCRIP, UBE2I, EP400, DNM1L, DICER1, VCP, ING2, ETS2, PPP2R5A, ITGB5, ORC5, PSMB6, MRPL53, IFNAR2, MAP2K1, XRN1, AP4M1, CDK6, TANK, CCNC, PRMT5, ASB1, SMARCA5, LATS1, HNRNPK, NGFR, MED9, PIK3R1, COPS7B, CENPO, CTSA, SUPT4H1, NOS3, ORC3, CALM2, AMOTL1, HCST, LLGL1, MECP2, MAD2L1, RPTOR, CCNK, CENPA, MCM5, PLCG1, CPSF1, PPP1R10, FOXH1, ZMYM3, DDIT3, EIF2S3, RPL7, LMNA, CHMP4A, TUSC3, EPRS1, HSP90AB1, SNAPC5, MBD2, RASA1, IRF9, CRY1, EXOSC3, TAL1, IQGAP2, SFPQ, CD2AP, RPL22, CACYBP, EDC3, NOSTRIN, MEAF6, CENPP, PSMC6, RBBP7, ITGA7, PSMA2, CASC3, EIF4G2, PGAM5, P4HB, NOP58, SAC3D1, DDX23, UBA52, ADRB1, H2AZ1, DBF4, SEPTIN7, PIGC, RPS26, SPC25, TRAF6, FNTB, POLE, POP4, LLGL2, SEPTIN9, NAA38, MEN1, EXOSC10, DSCC1, MRPS24, NEIL1, THBS1, GSE1, HNRNPF, ARPC3, RBBP4, RPS2, MRPS12, ABRAXAS1, MAPK3, CDC37, GTF3C4, PSMD1, MTA1, TAF4, AGO2, WDR82, FBXO11, VCAM1, SIN3A, MED18, CBLB, CLNS1A, TAF11, VPS26A, TCOF1, ELOC, ADAM23, MPP7, POP1, CBX8, MRPS2, AP3B2, GTF2F1, DCP1A, ASCC3, CHAD, FOXO3, STRAP, RPN2, NFYB, BMP4, TACC2, POLR2K, RPL9, SUB1, TFIP11, BANF2, NCOA6, USP33, CTR9, TUBB1, MCM3, PSENEN, CNTFR, ING5, EGR1, NME1, FBH1, LSM11, MED28, MED13L, CLPX, NCAPH, CCNH, NRG1, RPP30, AP1AR, CSNK2A1, SMC2, ATP5PB, KDM4A, WDR77, TNIP2, FIP1L1, TERF2, VPS18, SRP14, COG2, MYBBP1A, EEF2, ARID4B, GTF2H2, AP1M2, HSPD1, FBXW11, PPP2R1B, ZC3HC1, SUCLA2, NCOR1, CENPK, PRIM2, NDUFS7, ATP5PF, SETDB1, PIN1, PHC2, CCAR2, FGF2, SEC16A, EIF3I, DRAP1, SNRNP35, RPL26, SNUPN, MKNK1, RPL29, SH3RF1, PSMA5, ORC2, INTS10, PPP1CB, CCNY, TP53BP1, ANKRD28, NUP133, MRPS15, PPP2R1A, JADE1, LTBR, PSMC4, RAD50, LTA, BRIP1, CDK1, YAF2, PLEKHM2, HPS6, BMPR1A, LSM3, RPL23A, LARS1, CENPQ, HTATSF1, ATP5F1A, TAF3, NEK9, H2BC26, RPS14, APAF1, ANAPC1, MRPL30, PSMB1, PFDN1, TUFM, KMT2A, RPL31, VTI1A, POLR1E, BSG, CFLAR, TIMM17A, RMI1, CDC42, EIF2S2, AP3D1, UPF2, MRPL32, H2AX, USP39, ZEB1, CUL4B, RUNX1, NAP1L1, ZRANB2, MTA3, TAF6L, PRPF18, CARD11, TUBA1B, ARHGEF7, LAMB1, N4BP2, CTTN, POLR2J, CPLX3, LTB, FCGR1A, RNF123, H3C1, CHTF18, BCCIP, ECSIT, POP5, BCAS2, ASCC1, MPHOSPH10, NFKBIA, HMG20B, PRDX1, SRSF7, FAU, ATP5F1B, POLR2L, CDC73, TGFBR1, NELFCD, FANCB, CDK5, ARID4A, PSMB7, SOCS3, PRPF19, MRPS25, DLG4, THRAP3, CDC23, EWSR1, BLOC1S1, MRPL51, ELMO1, ETF1, STAT1, PACS1, AP3S1, COG6, PPIA, PSMD13, CRNKL1, KAT2A, SEC13, MCM4, ACTR3, SMN1, DLL1, DAG1, AGPS, RPL38, PRPF8, RPL18, GNB3, SRA1, EPC2, CASP8, MED23, SUPT16H, PIGH, PHF21B, GTF2H4, EDC4, ITGA2B, AP3M2, GPAA1, PCNT, PTK2B, MORF4L2, WRN, PUF60, RELA, CHEK1, STT3B, NPM1, ERCC8, SPTAN1, SEH1L, MED26, CABIN1, CKAP5, SRSF9, CACTIN, CD2BP2, UTRN, PSEN2, TSEN2, MRPL12, LYN, LSM10, UPF3A, PLIN3, LSM5, OXSR1, RPS4Y2, IQGAP1, RPLP1, AKAP1, NCAPG2, AP1M1, PPP3CA, TIMP1, ATG16L1, MRPL9, SUV39H1, RPL21, NUP107, RPL32, ORAI1, AKAP9, CLTC, PTCH1, SMARCD2, PRPF6, LCK, POU2F2, PFDN4, DNMT1, RPS4X, COL18A1, SRI, YWHAH, SRRT, VAMP8, RPS11, RPA2, XRCC6, HNRNPUL1, RPS10, TOP2B, ILF3, DDX21, TLE4, VPS37C, MED27, MAPKAP1, STX16, NFE2L2, CD9, AQR, KRAS, CPLX4, WSB1, MCM7, PFDN6, ICAM4, MRE11, PHF20, BFAR, BRAF, CD63, CAPRIN1, SMARCD3, PSMD10, RFC2, UIMC1, TGFBR2, PWP1, NFRKB, CPLX1, POLB, VPS26B, PSEN1, RBX1, SNRPA1, PIGU, INTS8, POLE3, TUBG1, ASH2L, SNRPD1, PPIE, RPL3, ACTR6, NBN, ITGAM, CDC34, ACTR8, RPL8, TUBB2B, GNAQ, HGS, PRPF4, PDGFRA, SVIL, FAS, SNRPD2, ATF7IP, MED10, CBL, PNN, NCAPD3, NDUFS3, RPL24, RPA3, EXOSC7, MTREX, SNAP25, MAGT1, BLOC1S4, TLE1, RPL17, BACE1, AIMP1, SMARCB1, TACC1, ZEB2, IGF2BP1, COG5, RICTOR, JUN, TUBA1A, SIRT1, LRRK2, INTS5, NUMB, SCAMP3, RAD9A, ASB7, MRPS33, PARP1, TUBGCP2, YBX3, HEY2, AKAP8L, ABI1, IFNAR1, THBS2, RBM15, MAP3K8, F11R, ATRIP, GTF2F2, INTS7, ZCCHC8, APC, NRAS, SF3B4, ZCRB1, TRAK2, PRKAA1, MRFAP1, ELK3, CYCS, JUP, ATP5F1C, LSM4, TMEM50A, SCMH1, TRIB3, PPP1CA, SEC61B, PRPF40A, CENPB, GALNS, CUL3, REL, GINS2, VPS39, CAND1, PPP6R1, ATP5MC1, SMC4, AKAP12, CCNB2, MRPL45, CENPM, SMAD1, GAPDH, POLR2A, PSMD9, CARM1, YWHAZ, XPO1, RFC4, MUS81, ITGA1, PTPN11, RELB, APEX1, SFN, SCRIB, NEDD9, HTR1D, RBM39, GID8, KDM2B, DCLRE1C, SNRPG, HEXIM1
Column: pcbi.1004256.s024.xlsx-expressed_complexes-GeneSymbol
Caption: the non-dynamically expressed, unresolved, or dynamically changing proteins (Fig 3A and S13 Fig and **S3 Table**)  Gene expressed changes mapped on CORUM protein complexes.(XLSX)  Click here for additional data file

Genes (143): STX3, GABRA1, HTR1D, LRRC7, NR5A2, NUCLEOLIN, FHL5, MPP4, ETS2, TFPI, S1PR1, LIN7A, SCG2, GAB1, ELANE, NTF3, SERPINA3, DOCK1, IGFALS, RET, EPOR, CD28, ADRA2A, KCND2, ITGA2B, TIAM1, TRPC7, F11R, F3, PLCG1, MET, GATA4, CASK, ERG, SHC3, POU2F1, RAMP2, F10, APBB1IP, HTR1B, RAG1, SPI1, NGF, CPLX3, VASP, CREB1, SMAD6, ARHGEF6, P4HB, GRIA2, STX11, CIB1, TRPC1, NDUFAF1, DOCK2, TRPM6, F7, DPP10, GABBR2, MYOCD, ITGA5, ELMO1, SERPINA5, COL4A3, POU2AF1, TBP, BMP2, MEP1B, ITK, TLE1, CTNNB1, TNFRSF19, RTN4R, CTSG, RAMP1, SERPINA1, SRF, HESX1, NRP2, TCF7L2, HNF4A, PRL, FLT4, ONECUT1, GRIN1, IGFBP3, CEBPA, ITGB3, GUCY1B1, PFN1, VEGFD, MEP1A, GNA14, GABRG2, RAP1A, TRPM7, PDGFRA, HTR1A, S1PR3, CRB1, LINGO1, ITGAV, CPLX1, HOXC8, NR0B2, CHRDL2, KLK3, HGF, LCP2, COL6A3, GPR26, TCF12, ACTN4, P4HA3, MT-ND1, EPO, CD9, NRP1, ICAM4, FHL2, SUB1, GABRB2, ARHGEF1, RAMP3, TRPC4, TLN1, NTRK1, CDK9, PARVB, NGFR, TRPC3, PRLR, PTPN11, HOXA9, CCNT1, RAG2, GUCY1A2, CAMK2A, CALCRL, PLCG2, PTF1A, PALS1, IGF1
Column: pcbi.1004256.s024.xlsx-non-expressed_complexes-GeneSymbol

Paper: PMC4422705 (part 6 of 7)
